Paper: PMC9886283 (part 66 of 238)
Gene lists read by software from the paper's tables and supplementary files (Rummagene). Names were converted to human gene symbols, whatever the organism studied; row order is not kept.

Column: Table1.XLSX-target_module_up_symbol-Unnamed_243
Caption: Click here for additional data file
Genes (2275): A4GALT AACS AAGAB AAK1 AAMDC AATF ABCA7 ABCC10 ABCC5 ABCE1 ABCF2 ABHD10 ABHD2 ABHD4 ABHD6 ABHD8 ACAA1 ACADM ACAT1 ACKR3 ACKR4 ACLY ACOT11 ACTN3 ACTR5 ACTR8 ACVR2A ADA ADAM10 ADAM30 ADARB2 ADAT1 ADCY3 ADD1 ADD3 ADGRB1 ADGRB2 ADGRE2 ADGRE5 ADGRG1 ADGRL2 ADNP ADO ADORA2B ADSS2 AEN AFDN AGER AGGF1 AGK AGL AGR2 AHCY AHDC1 AHI1 AIF1 AIMP1 AJAP1 AK1 AK2 AKAP1 AKAP17A AKAP5 AKAP6 AKAP7 AKAP8L AKR7A3 AKT1 ALCAM ALDH3B1 ALDH5A1 ALDH9A1 ALDOA ALDOC ALG8 ALPK3 AMBRA1 AMD1 AMDHD2 AMOT AMPD2 ANG ANGPTL2 ANKH ANKLE2 ANKMY2 ANKRD10 ANKRD12 ANKRD26 ANKRD46 ANKRD49 ANO1 ANO10 ANO2 ANP32A ANP32B ANTKMT ANXA1 ANXA7 ANXA9 AOPEP AP1G1 AP2A2 AP2M1 AP3M2 AP3S1 AP4E1 AP5Z1 APBA2 APBB1IP APBB3 APH1B APIP APLP1 APMAP APOE APOL2 APOO APPBP2 AQP7 AR ARC ARCN1 AREL1 ARF1 ARF4 ARHGAP19 ARHGAP33 ARHGAP45 ARHGEF10 ARHGEF2 ARHGEF26 ARHGEF4 ARHGEF7 ARID3A ARID3B ARID4B ARID5A ARID5B ARK2N ARL4C ARMCX1 ARMCX4 ARNT2 ARPC1A ARRB1 ARVCF ASAP2 ASB13 ASCC3 ASF1B ASGR1 ASH2L ASNS ASPH ASTN1 ATF1 ATF3 ATF4 ATF5 ATF6 ATF7IP ATG101 ATG12 ATG2A ATG4A ATG4B ATG5 ATG7 ATOSB ATP10A ATP11B ATP1A3 ATP1B1 ATP2B2 ATP2B3 ATP2B4 ATP5F1A ATP5F1B ATP5IF1 ATP5MC1 ATP5MC3 ATP5ME ATP5PF ATP6V0A2 ATP6V0B ATP6V0E1 ATP6V0E2 ATP6V1D ATP6V1G1 ATXN7L3B AURKAIP1 AURKB AXIN1 B3GAT1 B4GALNT1 B4GAT1 BACH1 BAG1 BAHD1 BAIAP3 BAMBI BATF BATF3 BAZ1A BBC3 BBS7 BBS9 BCAP31 BCAS2 BCKDK BCL2L13 BCL3 BCL7B BDH1 BEAN1 BECN1 BEND5 BEST1 BEX4 BHLHE40 BIN1 BIRC5 BLCAP BLMH BLVRA BMAL1 BMAL2 BMP2 BMP4 BMP7 BMX BNC2 BNIP2 BNIP3 BNIP3L BOLA1 BOP1 BRAF BRCA1 BRD1 BRD3 BRD8 BRWD1 BTG3 BTK BUB1 BUB3 BUD23 BZW1 C1GALT1C1 C1QB C1QTNF1 C1RL C1orf115 C2CD2L C3AR1 C3orf18 C5 C5orf22 C6orf47 CA8 CACNA2D1 CACNB2 CACNG2 CALCOCO1 CALM3 CALU CALY CAMK1 CAMK1G CAMK2N1 CAMK4 CAND1 CAPNS1 CARHSP1 CARMIL1 CARS1 CARTPT CASC3 CASP1 CASP10 CASP2 CASP3 CASP6 CASP7 CASQ1 CAV1 CAVIN2 CBFA2T3 CBLB CBR3 CBR4 CBS CBX1 CBX3 CBX7 CBY1 CCDC134 CCDC177 CCDC186 CCDC28A CCDC57 CCDC90B CCDC92 CCL16 CCL18 CCL2 CCL20 CCNA1 CCNA2 CCND1 CCND2 CCND3 CCNF CCNH CCP110 CCR1 CCR4 CCR5 CCRL2 CCS CD151 CD22 CD27 CD28 CD4 CD40 CD59 CD93 CDC123 CDC25A CDC27 CDC37 CDC45 CDC5L CDC73 CDCA3 CDH10 CDH13 CDH20 CDH3 CDIP1 CDK1 CDK16 CDK19 CDK6 CDK7 CDKL3 CDKN1A CDKN3 CDS1 CEBPA CEBPD CEBPZ CELSR3 CEMIP2 CENPA CEP162 CEP290 CEP57 CEP70 CERK CERT1 CES1 CFAP20 CFAP74 CFB CFD CGRRF1 CHCHD2 CHD3 CHD5 CHEK1 CHEK2 CHGB CHKB CHMP2A CHP1 CHRNB1 CIAO3 CIITA CIRSR CLDN8 CLEC10A CLEC4A CLIC2 CLIP2 CLN5 CLPX CLSTN1 CLTCL1 CNDP2 CNGA1 CNIH1 CNKSR1 CNOT7 CNPY3 CNTNAP1 COA1 COA4 COASY COBLL1 COL15A1 COL16A1 COL1A1 COL1A2 COL3A1 COL4A2 COL5A3 COMMD8 COMMD9 COPA COPB2 COPS6 COQ10B COQ2 COQ6 COQ8A COX17 COX4I1 COX5A COX6B1 COX6C CPEB3 CPLX2 CPSF6 CPVL CRADD CREB3 CRELD1 CREM CRH CRIP1 CRTAP CRY2 CSDC2 CSGALNACT2 CSK CSNK1A1 CSNK1D CSNK1G1 CSNK1G3 CST6 CSTF2T CTDSP1 CTF1 CTNNAL1 CTNS CTPS1 CUL3 CUL4A CUL4B CUL7 CX3CR1 CXCL8 CXCR4 CYB561 CYB5B CYB5R1 CYC1 CYP1B1 CYP2D6 CYP2R1 CYP51A1 CYTH1 CYTH2 DARS2 DAXX DBF4 DBF4B DBP DBT DCAF17 DCAF4 DCBLD2 DCK DCLK2 DCLRE1A DCPS DCTD DCTN1 DCUN1D2 DDB2 DDIT4 DDX1 DDX39A DDX42 DDX46 DDX60 DECR1 DECR2 DELE1 DENND1A DENND2D DENND5A DENR DEPDC5 DET1 DFFB DGCR2 DGCR8 DGUOK DHDDS DHRS9 DHX29 DIPK2B DKK1 DLGAP5 DMAC2 DMAC2L DMPK DMXL2 DNAH6 DNAJA1 DNAJB1 DNAJB2 DNAJB4 DNAJB9 DNAJC10 DNAJC11 DNAJC16 DNAJC9 DNM1 DNM2 DNMT1 DNMT3B DNPEP DOCK2 DOCK3 DOK3 DOLPP1 DPP6 DPYD DPYSL3 DPYSL4 DR1 DTNA DUOX2 DUSP1 DUSP22 DUSP3 DUSP4 DUSP6 DYNC1LI2 DYNC2I1 DYNLRB1 DYRK1B DYRK2 DYRK3 E2F2 E2F3 E2F4 EBNA1BP2 EBP ECD ECI1 ECI2 EDEM1 EDF1 EDRF1 EEF1A1 EEF2 EFCAB11 EFHC1 EFL1 EGF EGFR EGLN1 EGLN3 EGR1 EGR4 EHD1 EHMT1 EIF2B1 EIF2S2 EIF3E EIF3F EIF4A3 EIF4EBP1 EIF4G1 EIF4G2 EIF5 ELF1 ELF4 ELK1 ELOVL6 ELP1 EMC1 EMC6 EML3 ENGASE ENO2 ENTPD7 ENTREP2 ENTREP3 EPAS1 EPB41L5 EPHB1 EPHB2 EPN3 EPPK1 EPRS1 EPS15L1 EPS8 ERAL1 ERAP2 ERBB3 ERCC5 ERG28 ERGIC2 ERLIN2 ERN1 ERP44 ESR2 ESRP1 ETF1 ETFB ETHE1 EWSR1 EXOC2 EXOC7 EXOSC2 EXOSC8 EXPH5 EXT2 EZH1 EZH2 F2R F2RL1 FAAH FADS1 FADS3 FAF1 FAIM FAM110B FAM131B FAM162A FAM163A FAM216A FAM234B FAM50A FAM53C FAN1 FAP FAS FASTKD4 FAT2 FBLN2 FBXL15 FBXL18 FBXO11 FBXW11 FCER1A FDPS FDXR FEN1 FFAR3 FGD1 FGF13 FGFR3 FGGY FGR FHIT FICD FIG4 FKBP10 FKBP14 FKBP1B FKBP3 FLAD1 FLCN FLII FLNA FLNB FLT1 FLT3LG FLT4 FN3KRP FNBP4 FOS FOSL1 FOXJ2 FOXL2 FOXO3 FOXO4 FRAT2 FRG1 FRMPD4 FRS2 FRY FRYL FSD1 FTSJ3 FUT1 FUT6 FXR1 FXYD3 FXYD5 FXYD7 FYCO1 FYN FZD7 FZD9 GAA GABARAPL1 GABPB1 GABRA3 GABRA4 GABRB3 GADD45A GAK GALE GALNT11 GAN GAP43 GAR1 GART GAS6 GATA2 GATA3 GATD3 GBX2 GCAT GCDH GCLC GCLM GCNT3 GDI1 GDPD5 GEM GEMIN4 GET1 GFOD1 GFPT1 GFRA2 GFUS GGA3 GGCX GGH GHR GID8 GIMAP6 GINS1 GIPC1 GIT2 GK3 GLDC GLI2 GLRX3 GLRX5 GLT8D2 GLUD1 GMDS GMEB2 GMFG GNA15 GNAI1 GNB5 GNG12 GNG13 GNG5 GNL3L GNPDA1 GNRH1 GOLGA1 GOLGA3 GOLGA5 GOLGB1 GPATCH2 GPATCH2L GPATCH3 GPATCH8 GPC1 GPD1 GPER1 GPKOW GPLD1 GPN1 GPN3 GPNMB GPR132 GPR135 GPR22 GPR85 GPRASP1 GPRASP3 GPRC5C GPRIN2 GRB10 GRB2 GREB1L GRHL2 GRIA4 GRIK4 GRIN1 GRM3 GRM5 GRN GSDMD GSE1 GSTA3 GSTM4 GSTP1 GSTZ1 GTF2B GTF2E2 GTF2H5 GTF2IRD1 GTF3A GTF3C2 GTPBP1 GTPBP2 GTPBP8 GUCY1A1 GUK1 GYG2 H1-2 H2AC13 H2BC21 H2BC9 H6PD HAGH HAUS4 HAX1 HCFC1R1 HDAC5 HDAC6 HDAC9 HDC HDDC2 HDLBP HEMK2 HERC4 HERPUD1 HES1 HES2 HEY2 HIBCH HIC2 HIF3A HIKESHI HINFP HIRIP3 HK1 HK2 HLA-B HLA-DMA HLA-DRA HLTF HMGA2 HMGCL HMGCR HMMR HMOX1 HNRNPA1 HNRNPF HNRNPL HNRNPM HNRNPUL1 HOMER2 HOXA10 HOXA11 HOXA4 HOXB7 HOXC6 HOXC8 HP HPCA HPF1 HPS1 HRC HRK HS2ST1 HS6ST1 HSBP1 HSD17B11 HSD17B14 HSD17B6 HSPA13 HSPA1A HSPA1L HSPA4L HSPA5 HSPA6 HSPB6 HSPG2 HSPH1 HTR1E HYAL1 HYAL4 HYOU1 IARS2 IBTK ICAM1 ICAM3 ICAM5 ICE2 ICMT ID2 IDI1 IER3 IER5 IFI16 IFI44 IFIH1 IFITM2 IFNAR2 IFT122 IFT140 IFT38 IFT56 IFT74 IGF2BP2 IGF2R IGHMBP2 IGSF3 IK IKBKB IKBKE IKZF1 IKZF2 IL10RA IL13RA1 IL1RAP IL1RAPL1 IL2RA IL36G IL36RN IL6ST ILRUN IMP4 IMPDH2 INAVA INF2 INPP1 INPP4B INPP5J INPPL1 INSIG2 INTS15 INTS3 INTS8 IP6K1 IPO5 IPO9 IQCE IQSEC2 IQSEC3 IRAK3 IRF1 IRF2 IRF2BP1 IRF6 IRX5 IST1 ISYNA1 ITGA10 ITGA6 ITGB3BP ITGB7 ITPA ITPKC ITSN1 IVL IVNS1ABP IZUMO4 JAM3 JMJD1C JMJD4 JMJD6 JOSD1 KALRN KANK1 KANSL1L KAT2A KAT6A KAT8 KATNBL1 KCNA5 KCNAB1 KCND1 KCNIP1 KCNIP2 KCNJ10 KCNJ3 KCNK10 KCNK7 KCNMB1 KCNN1 KCTD15 KCTD17 KCTD2 KCTD20 KCTD5 KDELR2 KDELR3 KDM1A KDM3B KDM4C KDM5B KDM6B KDM7A KDR KEAP1 KHDRBS1 KHDRBS2 KIAA0319 KIAA0753 KIAA1549L KIF14 KIF16B KIF18B KIF23 KIF2C KIF5C KIT KLC1 KLC2 KLF11 KLF2 KLF3 KLF4 KLF6 KLF9 KLHL21 KLHL9 KLK1 KLK7 KLRB1 KMT2B KPNA1 KPNA3 KPNB1 KRT10 KRT14 KRT31 KRT32 KRT5 KRT9 KYNU LAGE3 LAMA3 LAMB3 LAMC3 LANCL1 LAPTM4B LARP7 LASP1 LBR LCAT LCMT2 LDAH LDB3 LEMD3 LEP LETMD1 LFNG LGALS3BP LGALS8 LGMN LHFPL2 LHPP LILRB1 LILRB4 LIMCH1 LIPA LMF1 LMNA LMNB2 LONRF3 LPGAT1 LPL LPXN LRBA LRIF1 LRP2BP LRP6 LRRC15 LRRC2 LRRC32 LRRC42 LRRC49 LSM14A LSM3 LSM4 LSM7 LST1 LTB4R LTBP3 LUZP1 LY96 LYN LYPLA1 LYZ MAB21L1 MACIR MAD2L1 MAFG MAGOH MAK16 MAL MALT1 MAMLD1 MAN2B1 MAN2C1 MAP2K3 MAP3K2 MAP3K4 MAP3K7 MAP4 MAP4K4 MAP7 MAPK1 MAPK10 MAPK7 MAPK8IP2 MAPKAPK2 MAPRE3 MARK3 MAST2 MAST3 MATN1 MAU2 MBD2 MBNL1 MBNL2 MBTD1 MBTPS1 MC4R MCAM MCFD2 MCM6 MCOLN1 MCOLN3 ME2 MEAF6 MEAK7 MECR MED17 MED8 MED9 MEF2C MEF2D MELK MEST METAP1 METAP2 METTL16 METTL2B MEX3C MFF MFSD1 MICALL1 MICALL2 MICU2 MID2 MINDY1 MINDY2 MINPP1 MIS18A MISP MKI67 MKNK1 MKNK2 MLEC MLLT10 MLLT11 MLX MMACHC MMP1 MMP12 MMP19 MMRN2 MMUT MN1 MNAT1 MNDA MOB3B MOCOS MOCS1 MOCS3 MOG MOGS MOK MON1B MORC3 MOSPD1 MPHOSPH10 MPP2 MPPED2 MPZL1 MR1 MRNIP MRPL17 MRPL23 MRPL3 MRPL33 MRPL34 MRPL42 MRPL46 MRPL58 MRPS11 MRPS16 MRPS30 MRPS31 MRPS33 MRPS35 MRPS7 MS4A4A MSH3 MSRA MST1R MTDH MTF2 MTFR1 MTG1 MTHFD2 MTMR1 MTNAP1 MTOR MTSS1 MUC1 MVD MVK MVP MYBL1 MYC MYCBP MYCBP2 MYH7B MYLK3 MYO1C MYO1D MYO1F MYO5A MYO9A MYO9B MYOM1 NAAA NADSYN1 NAE1 NALF1 NAP1L1 NAV3 NBN NCAN NCDN NCKAP1 NCR3 NCSTN NDE1 NDOR1 NDRG1 NDUFA1 NDUFAF4 NDUFB1 NDUFB4 NDUFB8 NDUFS1 NDUFS2 NDUFV1 NECAB2 NECTIN1 NEDD4L NEIL3 NEMF NEMP1 NETO2 NEU1 NEU3 NF1 NFATC3 NFATC4 NFE2L3 NFIL3 NFKB1 NFKBIE NFKBIL1 NFS1 NFYC NGRN NHLH2 NID2 NIPA2 NIPAL2 NIPSNAP3B NMD3 NME3 NME4 NME6 NMT1 NOCT NOL9 NOLC1 NOP10 NOP16 NOS3 NOTCH2 NOTCH4 NOVA2 NPC1 NPC2 NPEPPS NPHP4 NPR3 NPRL2 NPTN NPY NR1H2 NR2C1 NR2F6 NR3C1 NR4A1 NRIP2 NSD3 NT5C NTSR2 NUCB2 NUCLEOLIN NUDT2 NUDT9 NUMB NUP188 NUP205 NUP58 NUP62 NUP85 NUP88 NUP93 NXT1 NXT2 OAS2 OBI1 OCRL ODC1 ODR4 OMG OPCML OPN3 OPRL1 ORC2 OSBP OSBPL2 OSBPL3 OSBPL9 OSTM1 OXSR1 P2RX1 P4HA1 P4HA2 PA2G4 PACS1 PACSIN3 PAFAH1B3 PAFAH2 PAK1 PAK3 PALM PALS1 PANK3 PANX1 PARD6A PARM1 PARN PARP12 PARP3 PARVA PCBD1 PCBP1 PCCB PCDH12 PCDHA9 PCGF2 PCGF3 PCK1 PCLAF PCNX4 PCSK1N PCSK6 PCSK7 PCTP PCYOX1 PCYT1A PDCD1LG2 PDCD4 PDCD6IP PDE9A PDIA6 PDK2 PDSS2 PDYN PDZD2 PDZD7 PEBP1 PECR PEMT PER1 PERP PEX1 PEX11A PEX12 PEX14 PEX3 PEX5 PFDN1 PFKFB1 PFKL PFKP PGAP1 PGAP6 PGK1 PHC1 PHF24 PHGDH PHLDA3 PHLPP2 PHYHIP PICALM PIGZ PIK3CA PIK3IP1 PIK3R3 PIP4K2B PITRM1 PKD2 PKIG PKN1 PLA2G15 PLA2G3 PLA2G4A PLA2G7 PLA2R1 PLAUR PLCB3 PLCH2 PLEKHA6 PLEKHB1 PLEKHB2 PLEKHG6 PLEKHJ1 PLK1 PLPBP PLPP1 PLPP2 PLPPR2 PLS1 PLSCR1 PMAIP1 PMVK PNMT PNO1 PNPLA3 PNRC1 PODXL POLD4 POLDIP2 POLE2 POLE3 POLG POLI POLR1E POLR2F POLR3D POM121 POMP POP7 POR POSTN POU6F1 PPA2 PPARD PPCDC PPFIA2 PPFIA3 PPIA PPIH PPM1A PPOX PPP1CA PPP1CB PPP1R12A PPP1R12B PPP1R13B PPP1R15A PPP1R16B PPP1R8 PPP2CB PPP2R2B PPP2R3C PPP2R5A PPP2R5B PPP2R5D PPP4R2 PPP6R1 PPP6R2 PPT2 PPWD1 PRAF2 PRCP PRDM10 PRDX1 PREP PRKAB1 PRKACB PRKAG1 PRKAG2 PRKAR1B PRKCD PRKCH PRKCQ PRKD2 PRKDC PRKX PRMT5 PRMT7 PRPF18 PRR14 PRR15L PRR3 PRSS16 PRSS22 PRSS23 PRSS8 PRX PSG2 PSIP1 PSKH1 PSMA3 PSMB2 PSMC1 PSMC6 PSMD10 PSMD12 PSMD5 PSMD7 PSMD9 PSME1 PSME3IP1 PSME4 PSMF1 PTBP1 PTBP2 PTCD2 PTCD3 PTCH2 PTDSS1 PTGES PTGES3 PTGIS PTGS1 PTGS2 PTK2B PTOV1 PTP4A2 PTPN1 PTPN12 PTPN22 PTPN4 PTPN6 PTPRB PTPRC PTPRCAP PTPRE PTPRH PTPRO PTPRT PWP1 PXMP2 PXN PYCR1 PYCR3 PYGL QDPR QTRT1 R3HCC1L RAB11B RAB17 RAB1B RAB21 RAB27A RAB28 RAB31 RAB36 RAB3GAP2 RAB4A RAB5IF RAB6B RABGAP1 RABGAP1L RABGGTB RABIF RAD21 RAD51AP1 RAD52 RAD9A RALB RALGDS RANBP3 RANGAP1 RAP1GAP RARB RASAL2 RASIP1 RASL12 RB1 RBBP4 RBKS RBM12B RBM14 RBM4B RBM5 RBM6 RBM8A RBMS2 RBMX RBPJ RCC1L RDH11 RDH14 RECQL4 REEP4 RELB RENBP REPIN1 RER1 RERE RERGL RETREG2 REXO4 RFC2 RFC3 RFNG RFPL2 RFXAP RGL2 RGP1 RGS2 RGS6 RHBDL1 RHOA RHOBTB1 RHOF RHOH RIDA RIGI RIMS2 RIN1 RING1 RIPK2 RIPOR1 RIPOR2 RIT1 RITA1 RMC1 RNASEH1 RNASEH2A RNF103 RNF122 RNF13 RNF138 RNF146 RNF19A RNF216 RNF5 RNF6 RNMT RNPS1 ROBO3 ROBO4 ROCK2 ROGDI RPA1 RPA2 RPA4 RPH3A RPIA RPL26L1 RPL30 RPL36AL RPL39L RPL6 RPLP1 RPP30 RPP40 RPS15A RPS27L RPS29 RPS3A RPS4X RPS5 RPS6KB1 RPS9 RPSA RPUSD2 RRAD RRAGB RRAS RRP12 RRP8 RRS1 RSBN1 RSF1 RSL24D1 RTL8A RTL8C RTRAF RUBCN RUBCNL RUNX1 RUSF1 RUVBL1 RWDD2B RXRA RXYLT1 RYR3 S100A2 S100A3 S100A5 SAC3D1 SACM1L SACS SAE1 SARAF SARDH SAT1 SATB1 SBNO1 SBNO2 SBSPON SCAMP5 SCARB1 SCARF1 SCCPDH SCG2 SCN2B SCN7A SCNM1 SCPEP1 SCRN3 SDF4 SDHC SEC13 SEC23IP SEC24A SEC24D SEC61B SEC63 SECTM1 SEL1L SELENOT SELL SEMA3C SEMA3F SEPHS1 SERBP1 SERINC1 SERINC3 SERPINB1 SERPINB6 SERPINB8 SESN1 SETD6 SETMAR SF3A3 SF3B3 SFN SFPQ SFXN1 SGCB SGCG SGK2 SGPL1 SGSH SH2D3A SH3BGRL3 SH3BP4 SH3BP5 SH3GL2 SHC1 SHOC2 SIDT1 SIGLEC9 SIGMAR1 SIRPA SIRT1 SIRT3 SIRT4 SIRT5 SIVA1 SKIC3 SKIC8 SLC11A2 SLC12A4 SLC12A6 SLC14A1 SLC14A2 SLC1A2 SLC1A3 SLC1A4 SLC22A17 SLC25A1 SLC25A13 SLC25A20 SLC25A3 SLC25A37 SLC25A46 SLC26A6 SLC27A2 SLC27A3 SLC34A2 SLC35A3 SLC35E2B SLC35E3 SLC35F2 SLC35F6 SLC35G2 SLC37A4 SLC38A7 SLC44A1 SLC4A2 SLC4A3 SLC6A12 SLC6A13 SLC6A9 SLC75A1 SLC7A11 SLC8B1 SLC9A1 SLC9A8 SLCO1A2 SLCO2A1 SLCO3A1 SMAD3 SMARCA2 SMARCC1 SMARCD1 SMARCD2 SMARCE1 SMC4 SMG8 SMNDC1 SMO SMPD1 SMS SNAP25 SNAPC1 SNCA SNCB SNRNP27 SNRPA1 SNRPB2 SNRPC SNRPD1 SNRPF SNRPG SNRPN SNX11 SNX13 SNX16 SNX2 SNX27 SNX6 SOCS2 SOD2 SORBS3 SORCS3 SORD SOS1 SOX17 SOX2 SP100 SP110 SPA17 SPAG4 SPAG7 SPAG9 SPATA2 SPATA20 SPCS1 SPCS3 SPDL1 SPHK1 SPIDR SPRED2 SPSB3 SPTAN1 SPTLC1 SQOR SQSTM1 SRC SRCAP SREBF1 SRM SRP54 SRPK3 SRPRB SRSF3 SRSF6 SRSF7 SS18 SS18L1 SS18L2 SSBP2 SSH3 SSR1 SSR3 SSRP1 SSX7 ST3GAL5 ST6GALNAC2 ST7 ST8SIA3 STAM STAP1 STAP2 STARD3 STAT3 STIMATE STK10 STK38L STMN1 STN1 STON1 STRAP STRN STRN3 STS STX12 STX1A STX4 STXBP1 STXBP5L SUGP1 SULT1A1 SUMO1 SUMO3 SUOX SUPT16H SUPT20H SUPT7L SUSD4 SUSD6 SUV39H1 SV2B SYK SYN1 SYNC SYNE2 SYNGR1 SYNGR3 SZRD1 TACC1 TACC2 TACC3 TACSTD2 TADA3 TAF10 TAF1B TAF1C TAF4B TAF5L TAGLN TARS2 TATDN2 TBC1D16 TBC1D17 TBC1D31 TBC1D4 TBC1D8B TBC1D9B TBP TBPL1 TBX1 TBX2 TBXA2R TCEA1 TCEA2 TCEAL4 TCF25 TCIRG1 TCP11L1 TDG TDP1 TDP2 TDRKH TEFM TENT4A TEP1 TERF1 TERF2IP TERT TESK2 TEX2 TF TFB2M TGFB1I1 TGFB3 TGS1 THADA THAP12 THAP3 THBD THBS1 THEMIS2 THOC6 THOC7 TIAM1 TIMELESS TIMM17B TIMM8A TIMP2 TIPARP TIPIN TIPRL TLE1 TLN1 TLN2 TLR2 TLR3 TLR4 TM4SF5 TM6SF1 TMBIM1 TMCC1 TMCO1 TMED1 TMED2 TMED3 TMEFF1 TMEM109 TMEM121 TMEM131 TMEM14B TMEM177 TMEM185B TMEM243 TMEM33 TMEM50A TMPO TMX1 TMX2 TNC TNFAIP3 TNFRSF10C TNFRSF12A TNNI3K TNS3 TOB1 TOB2 TOGARAM1 TOM1 TOMM22 TOMM34 TOP2A TOP2B TOX3 TP73 TPBG TPM1 TPP1 TPX2 TRA2B TRAF3IP2 TRAF4 TRANK1 TRAPPC10 TRAPPC9 TREM1 TREM2 TRHDE TRIM13 TRIM23 TRIM28 TRIM33 TRIM46 TRIM5 TRIM62 TRIP10 TRIP12 TRIP13 TRIP4 TRMT13 TRMT1L TRMT2B TRO TRPM1 TRPV2 TSC22D3 TSEN2 TSG101 TSPAN6 TSPAN7 TSPAN8 TSPYL1 TSPYL2 TSR1 TSR2 TTC13 TTC19 TTC39A TTC4 TTYH1 TUBB TUBB6 TUFT1 TVP23B TXK TXLNA TXNL4A TXNL4B TXNRD1 TYK2 TYRO3 TYROBP U2AF1 U2SURP UAP1 UBA2 UBA5 UBE2A UBE2C UBE2E1 UBE2L6 UBE2S UBE2V2 UBE2Z UBE3B UBE3C UBE4A UBQLN2 UBR2 UBR7 UBXN2B UBXN4 UCHL3 UFC1 ULK1 UMPS UNC119B UNG UPB1 UPF3A UQCC1 UQCRH USP12 USP48 USP6NL USP7 USP8 USPL1 UST UTP14A UTP20 UTP3 UVRAG UXS1 VAPB VAV1 VAV3 VDAC1 VKORC1 VPS11 VPS13D VPS28 VPS37B VPS41 VPS9D1 VRK1 VRK3 VTI1B VTN VWA5A WARS1 WAS WASHC4 WASHC5 WBP4 WDR1 WDR12 WDR26 WDR3 WDR33 WDR46 WDR47 WDR7 WDR74 WFS1 WHRN WIF1 WIPI1 WIPI2 WNT11 WWOX WWTR1 XPNPEP1 XPO1 XPO4 XPO7 XPOT YBX1 YIF1A YPEL5 YRDC YTHDF1 YWHAB YWHAH YWHAZ ZBED2 ZBED8 ZBP1 ZBTB10 ZBTB11 ZBTB22 ZBTB3 ZBTB35 ZBTB7A ZBTB7B ZC2HC1A ZC3H11A ZC3H13 ZC3H7A ZC4H2 ZEB1 ZER1 ZFAND1 ZFAND5 ZFAND6 ZFHX3 ZFP36 ZFP64 ZHX2 ZKSCAN3 ZKSCAN4 ZKSCAN5 ZMYM4 ZNF10 ZNF112 ZNF117 ZNF124 ZNF132 ZNF136 ZNF14 ZNF142 ZNF154 ZNF185 ZNF222 ZNF227 ZNF235 ZNF264 ZNF268 ZNF274 ZNF281 ZNF3 ZNF318 ZNF334 ZNF394 ZNF415 ZNF419 ZNF423 ZNF451 ZNF460 ZNF500 ZNF532 ZNF550 ZNF557 ZNF589 ZNF638 ZNF667 ZNF668 ZNF671 ZNF696 ZNF79 ZNHIT2 ZPR1

Column: Table1.XLSX-target_module_up_symbol-Unnamed_244
Caption: Click here for additional data file
Genes (2247): AAMDC AARS1 ABCA7 ABCB4 ABCC2 ABCC5 ABCC8 ABCC9 ABCE1 ABCF1 ABHD11 ABHD4 ABHD6 ABT1 ABTB2 ACAA1 ACACA ACADL ACADM ACAN ACAP2 ACBD3 ACLY ACOT11 ACP1 ACP5 ACSL5 ACSS3 ACTMAP ACTN3 ACVRL1 ADAM9 ADAMTSL2 ADAP2 ADAT1 ADCY1 ADGRB2 ADGRE5 ADGRG1 ADGRL2 ADGRL4 ADK ADO ADPRM AFG2B AFTPH AGFG2 AGL AGO2 AGR2 AHCYL1 AIF1 AJAP1 AK2 AKAP17A AKAP3 AKAP7 AKAP8L AKR1C2 AKR7A2 AKR7A3 AKT1 ALDH1B1 ALDH1L1 ALDH3B1 ALDOB ALDOC ALG5 ALG8 ALOX5 ALOX5AP AMD1 AMDHD2 AMMECR1 AMT ANAPC13 ANAPC15 ANKMY2 ANKRA2 ANKRD10 ANKRD12 ANKRD2 ANKRD26 ANKRD6 ANO1 ANO10 ANP32B ANTXR1 ANXA3 ANXA7 AOAH AOC3 AP1M2 AP1S2 AP2S1 AP4S1 AP5Z1 APBA2 APBB2 APBB3 APC APEX2 APLNR APLP2 APOBR APOE APOL2 APOL3 APOO APRT AQP7 ARAP2 ARAP3 ARC ARFIP1 ARFIP2 ARHGAP11A ARHGAP25 ARHGAP35 ARHGEF2 ARHGEF4 ARHGEF7 ARID3B ARID5B ARL14 ARL4C ARL6IP1 ARMC8 ARMCX1 ARMCX5 ARNT2 ARPC5L ARPP19 ARSB ARSD ASB8 ASB9 ASNS ASNSD1 ASPSCR1 ATAT1 ATF3 ATF4 ATF6 ATF7IP ATG2A ATG3 ATG4A ATG5 ATG7 ATOX1 ATP1B1 ATP2A3 ATP2B3 ATP5F1A ATP5F1E ATP5MC3 ATP5PB ATP6AP1 ATP6V0B ATP6V0E1 ATP6V1C1 ATP6V1D ATP9A AURKA AUTS2 AVL9 AXIN1 B3GALT4 B3GAT1 B4GALT7 B4GAT1 BAAT BACE2 BAD BAG4 BAMBI BANF1 BAX BAZ1A BBOX1 BBS9 BBX BCAN BCAP29 BCAS1 BCL11A BCL2 BCL2L13 BCL6 BCL7B BCLAF1 BEGAIN BET1 BET1L BEX4 BHMT2 BICD2 BIN1 BIRC2 BIRC5 BLCAP BLK BLMH BLTP2 BLVRB BMP4 BMP5 BMPR2 BMX BNIP3L BPHL BRCA2 BRD4 BRD7 BRF2 BRIX1 BSDC1 BST1 BST2 BTAF1 BTBD8 BTF3 BTG2 BTN2A1 BUB1 BUB3 BUD23 BYSL BZW1 BZW2 C1orf159 C1orf35 C2CD2 C2CD2L C2CD5 C2orf72 C5 C8orf33 CA12 CA5B CACNA1H CACNG3 CAD CADM1 CALB1 CALD1 CALU CALY CAMK1D CAMK2B CAMKV CAMLG CAMSAP2 CAMTA2 CANX CAPN11 CAPN6 CAPNS1 CAPRIN1 CAPZA1 CASC3 CASD1 CASK CASP10 CASP2 CASP3 CASP4 CASP7 CASP9 CAT CBFA2T2 CBFA2T3 CBFB CBLB CBLL1 CBS CCDC15 CCDC57 CCDC92 CCL18 CCL2 CCNA1 CCNA2 CCND1 CCNE2 CCNF CCNG1 CCNI CCNL1 CCP110 CCPG1 CCS CCT4 CCT7 CD151 CD163 CD247 CD27 CD2BP2 CD44 CD5 CD74 CD79A CDADC1 CDC25A CDC25B CDC37L1 CDC42BPB CDC42EP1 CDCA3 CDCA4 CDCA8 CDH15 CDH2 CDH3 CDH6 CDK1 CDK2 CDK5R1 CDK6 CDK7 CDKN1A CDKN3 CDV3 CEBPD CEBPG CEBPZ CELSR1 CEMIP2 CEND1 CENPE CENPU CEP152 CEP164 CEP170 CEP295 CEP55 CEP68 CERK CES1 CES2 CETN2 CFAP20 CFAP46 CFB CGGBP1 CGREF1 CGRRF1 CH25H CHCHD3 CHD8 CHEK2 CHGB CHI3L1 CHIC2 CHM CHMP1B CHMP6 CHMP7 CHP2 CHPF2 CHRNA10 CHRNB1 CHST10 CHST11 CHST8 CHUK CIAO3 CIAPIN1 CKAP5 CLASP1 CLBA1 CLCA4 CLCN7 CLDN11 CLDND1 CLIC4 CLPB CLSTN1 CLTCL1 CMC2 CNGA1 CNIH3 CNNM1 CNNM2 CNOT4 CNPY3 COA1 COBL COL16A1 COL1A1 COL3A1 COL4A3 COL5A3 COL8A2 COL9A2 COLEC12 COLQ COMMD4 COMMD8 COMMD9 COMT COPB2 COPG1 COPS7B COQ10B COQ8A COX10 COX15 COX6B1 CPQ CPSF7 CPTP CPVL CRB1 CRELD1 CRELD2 CRHR1 CRIP1 CRKL CRTC1 CRYZ CSF1 CSF2 CSNK1G1 CSNK2A2 CSRNP2 CST3 CSTA CTC1 CTNNA1 CTNNAL1 CTSD CTSF CTSG CTSH CTSL CTSW CUEDC1 CUL4A CUL5 CUL7 CWC25 CXCR3 CXCR4 CXXC4 CYB561 CYB5R1 CYP1B1 CYP26B1 CYP2D6 CYP2R1 CYP46A1 CYP4B1 CYP4F3 CYP7A1 CYRIA CYTH1 CYTH2 CYTH3 CYTIP DAD1 DAG1 DAGLA DARS1 DARS2 DBF4B DBN1 DCAF1 DCLK2 DCLRE1B DCLRE1C DCP2 DCPS DCTD DCTN2 DCXR DDB2 DDHD2 DDIT3 DDIT4 DDR1 DDX10 DDX31 DDX3Y DDX42 DDX46 DDX60 DEAF1 DECR1 DECR2 DEK DELE1 DENND1A DENND2B DENND2D DENND4C DENND5A DERL2 DESI1 DFFB DGKA DGKI DGKZ DHCR7 DHDDS DHFR DHODH DHX16 DHX29 DIDO1 DIMT1 DIPK1A DIPK2B DIRAS2 DKC1 DKK3 DLD DLGAP5 DLK2 DLX5 DMAC2L DMPK DNAAF5 DNAI4 DNAI7 DNAJB1 DNAJB2 DNAJB9 DNAJC11 DNAJC17 DNAJC3 DNAJC7 DNAJC8 DNAJC9 DNASE2 DNM1 DNM3 DNMT1 DNMT3B DOCK10 DOCK5 DOHH DOK5 DOLK DPH5 DPP4 DPP8 DPT DPY19L4 DPYSL3 DR1 DRAP1 DRG1 DSCC1 DSG2 DTNA DTX3 DTX4 DUOX2 DUSP6 DUSP7 DUSP8 DVL2 DYNLRB1 DYRK1B DYRK3 E2F2 E2F4 E2F6 EAPP EBNA1BP2 ECD ECHS1 ECI2 ECPAS EDAR EDC4 EDEM1 EDIL3 EED EEF1E1 EFCAB11 EFHD2 EFNA5 EFR3B EFS EGF EGFL7 EGFR EGR1 EGR2 EIF2AK3 EIF2B1 EIF3K EIF4A3 EIF4B EIF4EBP1 EIF4G2 EIF4H ELF2 ELK1 ELK4 ELL2 ELMO3 ELOVL5 EMC2 EMC8 EMP1 EMSY EN1 ENO1 ENO2 ENTPD1 ENTPD7 EPCAM EPHA4 EPHB2 EPHB4 EPN3 EPOR EPRS1 ERAP2 ERBB4 ERCC5 ERCC8 ERG28 ERGIC2 ERN1 ERO1A ERP44 ESRRA ESRRG ETF1 ETV1 ETV6 EVA1B EVI2A EXOSC9 EZH1 EZH2 FAHD2A FAIM FAM20B FAM216A FAM32A FAM50A FAM50B FAN1 FANCI FAS FASTK FASTKD4 FAT4 FAXDC2 FBXL18 FBXO11 FBXO21 FBXO40 FBXO41 FDFT1 FERRY3 FES FEZ2 FGD1 FGD6 FGF14 FGFR3 FH FHL2 FIBP FICD FILIP1L FIS1 FKBP14 FKBP3 FKBP8 FKRP FLCN FLNA FLOT1 FLT1 FMOD FN3KRP FNBP1 FOSL1 FOXA1 FOXA2 FOXE1 FOXF2 FOXJ3 FOXM1 FOXO4 FPR3 FRMPD4 FRS2 FRS3 FRY FSD1 FSTL1 FTSJ3 FZD10 G6PC3 GAA GAB1 GABBR2 GABPB1 GABRA1 GAD2 GADD45A GADD45B GADD45GIP1 GALNT10 GAN GAR1 GARRE1 GAS6 GATA2 GATA3 GCA GCFC2 GCK GCNT3 GEMIN4 GET1 GFOD1 GFPT1 GFUS GGCX GGNBP2 GGT1 GHITM GHR GIT2 GLB1 GLCE GLI2 GLI3 GLRX GLRX3 GLRX5 GLS2 GMEB2 GMPR2 GNA13 GNA15 GNAI1 GNB2 GNB5 GNG12 GNG13 GNG3 GNL3 GNL3L GNPDA1 GOLGA2 GOLGA8A GOLGB1 GORASP2 GOSR2 GPATCH2 GPATCH2L GPATCH3 GPATCH8 GPC1 GPC5 GPER1 GPLD1 GPM6B GPNMB GPR107 GPR143 GPR162 GPR37L1 GPR63 GPR85 GPRASP1 GPRASP3 GPS1 GPSM3 GRB14 GREM1 GRIA4 GRIN1 GRPEL1 GRSF1 GSAP GSDMB GSS GSTO1 GSTZ1 GTF2A2 GTF2F2 GTF2H5 GTPBP2 H1-2 H2AC6 H2BC11 H2BC12 H2BC21 H2BC5 H6PD HACD2 HARS1 HARS2 HAUS5 HAX1 HBB HBEGF HCFC1R1 HDAC2 HDAC5 HDAC6 HDLBP HEATR3 HECTD3 HEMK2 HERC3 HERC6 HES1 HFE HGSNAT HIC1 HIF1AN HIF3A HIGD2A HINT1 HIPK1 HIPK2 HIRA HK2 HLA-DRA HLA-F HLTF HMBS HMG20B HMMR HMOX1 HNMT HNRNPA1 HNRNPL HNRNPR HOMER2 HOMER3 HOXA10 HOXC4 HPN HPRT1 HPS1 HPS6 HRAS HRH3 HS1BP3 HS2ST1 HS3ST1 HS6ST1 HSBP1 HSD17B10 HSF4 HSPA14 HSPA1A HSPA2 HSPA4 HSPA5 HSPA8 HSPB3 HSPB7 HSPB8 HSPBAP1 HSPG2 HTATIP2 HYI IARS1 ICAM3 ICAM4 ICAM5 ICMT ICOSLG ID2 IDE IDH3G IDI1 IER3 IFFO1 IFI35 IFI6 IFITM2 IFNGR2 IFT22 IFT38 IGF1R IGSF1 IGSF9B IKBKB IKBKE IKZF5 IL10RB IL13RA1 IL15RA IL17RA IL1RAP IL20RA IL6 IMP4 INA ING4 INPP1 INPP5J INSIG1 INTS14 INTS3 IP6K2 IPO5 IPO9 IQSEC2 IQSEC3 IRAK1 IRAK4 IRF6 IRF9 IRS2 IRX4 IRX5 ITGA10 ITGA5 ITGAV ITGB1BP1 ITGB1BP2 ITGB5 ITIH5 ITM2C ITPR3 JADE1 JADE2 JARID2 JMJD6 JOSD1 JPT1 JUN JUNB KANK1 KANK2 KANSL2 KAT2A KAT6B KATNIP KBTBD2 KCNA5 KCNAB1 KCNC4 KCNG1 KCNIP2 KCNJ6 KCNK1 KCNK10 KCNK12 KCNK3 KCNMB1 KCNMB2 KCTD5 KDELR1 KDELR2 KDM3A KDM4A KDM4B KDM5A KDM5B KDM6B KDM7A KDM8 KERA KHDRBS1 KHDRBS2 KIAA0513 KIAA0753 KIAA1549L KIF14 KIF18A KIF20A KIF2C KIF5A KIF5C KIN KIT KITLG KLC1 KLF9 KLHDC2 KLHL2 KLHL21 KLHL24 KLHL25 KLHL26 KLHL3 KLHL9 KLK1 KMT2A KMT5A KPNA5 KRI1 KRT10 KRT2 KRT37 KRT7 KTN1 KYAT3 KYNU LACTB2 LAGE3 LAMA3 LAMB2 LAMC1 LARP4 LAX1 LCMT2 LCN2 LCP2 LDB2 LDHA LEP LGALS2 LGALS8 LGMN LIAS LIG1 LIMA1 LIN7C LMTK2 LNPEP LONRF3 LPL LPP LRFN3 LRP1 LRP2BP LRP5 LRP6 LRRC1 LRRC15 LRRC49 LRRN2 LSM2 LSM3 LSM4 LSR LTBP1 LTF LUZP2 LYN LYPLA1 LYRM2 MAB21L4 MACROD1 MACROH2A2 MADCAM1 MADD MAF MAGEH1 MAGI2 MAGOH MAGT1 MAK16 MAL MAMLD1 MAN1C1 MAN2B1 MANBA MAP2K3 MAP2K5 MAP3K10 MAP3K11 MAP3K2 MAP3K4 MAP4 MAP4K4 MAPK14 MAPK7 MAPK8IP2 MAPRE1 MAPRE3 MARK4 MAST2 MBD2 MBNL1 MBTPS1 MC4R MCCC1 MCFD2 MCM10 MCM3 MCOLN1 MCTP2 MCUR1 MDFIC MDK MDM4 MEAF6 MEAK7 MED1 MED12 MED16 MED17 MED9 MEF2C MELK MEPCE METAP2 METTL16 METTL17 METTL2B MFAP1 MFHAS1 MFNG MGAT2 MGST2 MICALL1 MID1IP1 MIER2 MILR1 MINDY1 MINDY3 MISP MKRN2 MLEC MLLT11 MMACHC MMP1 MMP14 MMP2 MMP3 MMP9 MOB1A MOB3B MOCS1 MOCS2 MOK MPG MPV17 MRFAP1L1 MRNIP MRPL12 MRPL16 MRPL17 MRPL20 MRPL23 MRPL42 MRPL58 MRPS2 MRPS27 MRPS33 MRPS7 MSH2 MSRA MT1M MTAP MTCL2 MTF2 MTHFD2 MTHFD2L MTM1 MTSS2 MTUS2 MTX2 MVB12B MVP MXI1 MXRA5 MXRA8 MYB MYBPH MYC MYCBP2 MYDGF MYL4 MYO10 MYO16 MYO5A MYO9B MYOM2 MYOZ1 MYOZ3 MYRF MYRIP N4BP1 N4BP2L1 N4BP3 NAAA NACA NADK NALF1 NAP1L1 NAPA NARS2 NCAPD3 NCAPG NCAPG2 NCBP2 NCBP3 NCF2 NCF4 NCK2 NCOA3 NDUFA3 NDUFB1 NDUFS6 NDUFV1 NECTIN2 NECTIN3 NELFA NEU1 NEU3 NFATC3 NFATC4 NFIL3 NFKB2 NFKBIB NFKBIE NFRKB NGFR NHLH1 NHLRC2 NIPA2 NIPAL3 NIPSNAP1 NIPSNAP3B NIT2 NKG7 NLGN4Y NME3 NME4 NNT NOC3L NOL9 NOLC1 NONO NOP10 NOP14 NOS3 NOTCH1 NOTCH4 NOVA2 NPAS2 NPAS3 NPAT NPC1 NPDC1 NPM1 NPR1 NPR2 NPR3 NPRL2 NPY NR0B2 NR1H2 NR6A1 NRAS NRF1 NRG1 NRGN NRP1 NRSN2 NRTN NSA2 NSDHL NSG1 NSMF NT5DC3 NT5E NUAK1 NUBP1 NUCB1 NUCB2 NUCKS1 NUDCD3 NUDT1 NUDT9 NUP188 NUP205 NUP62 NUP85 NUP88 NUP93 NUPR1 NXF1 NXPH4 NXT1 OAZ2 OCA2 OGA OGFOD2 OGG1 OMG OPA1 OPTN OR10H3 OR12D3 ORAI2 ORAI3 ORC1 ORC2 OSBPL2 OSGIN2 OSTF1 OXCT1 OXLD1 OXSR1 OXTR P2RX7 P2RY14 P4HA1 P4HA2 PACC1 PACSIN3 PAFAH2 PAICS PAIP2B PALLD PAM PAM16 PAMR1 PANK2 PANK3 PAPPA PARM1 PARP12 PARP3 PARPBP PATZ1 PAX6 PAXBP1 PBX2 PBXIP1 PCBD1 PCBP4 PCCB PCDH1 PCDH7 PCDHA9 PCDHB6 PCGF1 PCK2 PCMT1 PCNP PCYT1A PDE1A PDE5A PDE7B PDE8A PDE8B PDE9A PDGFA PDGFRA PDHX PDIA5 PDLIM7 PDP1 PDYN PEBP1 PECR PEG3 PEX1 PEX11A PFKL PFKM PFKP PFN2 PGAM1 PGBD5 PGD PGK1 PGM1 PGP PGPEP1 PHF7 PHF8 PHGDH PHKB PHKG2 PHLDA2 PHLPP2 PI4KA PICALM PIDD1 PIGK PIGP PIGZ PIK3C2G PIK3CA PIKFYVE PIP4K2B PIP4K2C PITPNB PITRM1 PKD2 PKIG PKN1 PKNOX1 PKNOX2 PKP3 PLA2G15 PLA2G2A PLA2G4C PLAAT4 PLAG1 PLCB2 PLCB3 PLCXD1 PLEK2 PLEKHB2 PLEKHH3 PLEKHJ1 PLOD3 PLPPR4 PLS1 PLSCR1 PLXNA2 PLXNC1 PMAIP1 PMF1 PMM2 PMS1 PNKP PNRC1 POLA1 POLA2 POLB POLD4 POLDIP2 POLE2 POLR1F POLR2G POLR3C POLR3K POMT1 POP4 POP5 POU3F3 PPARA PPARD PPARG PPAT PPIC PPIF PPIH PPIP5K1 PPP1CA PPP1R10 PPP1R11 PPP1R12B PPP1R14B PPP1R1A PPP1R37 PPP1R3C PPP1R8 PPP2CB PPP2R1A PPP2R1B PPP2R2A PPP2R3A PPP2R3C PPP4R2 PPP6C PPWD1 PRAMEF10 PRC1 PRCP PRDM13 PRDM2 PRDX4 PRG4 PRICKLE3 PRIM1 PRKAB1 PRKACB PRKAG2 PRKAR2A PRKCD PRKCH PRKCI PRKCQ PRKCZ PRKD1 PRKD2 PRKRIP1 PRKX PRMT1 PRMT2 PRMT5 PRMT7 PROS1 PROSER1 PRPS1 PRPS2 PRR15L PRR3 PRRC1 PRRC2C PRRG2 PRSS23 PRX PSAP PSAT1 PSEN1 PSIP1 PSKH1 PSMA3 PSMA4 PSMA6 PSMB3 PSMB6 PSMB8 PSMC4 PSMC5 PSMD10 PSMD12 PSMD5 PSME1 PSME3IP1 PSME4 PSMG2 PSTPIP1 PTAFR PTBP1 PTER PTGER3 PTGES PTGES3 PTGIR PTGS1 PTGS2 PTK2 PTK2B PTMA PTOV1 PTPN1 PTPN14 PTPN21 PTPN3 PTPN4 PTPN6 PTPN9 PTPRO PTPRU PUM2 PUS7 PXMP2 PYCR1 PYGL PYGO1 R3HCC1 R3HCC1L RAB11FIP2 RAB13 RAB14 RAB21 RAB27A RAB27B RAB31 RAB33B RAB36 RAB3A RAB4A RABIF RABL3 RACGAP1 RAD1 RAD51AP1 RAD52 RADX RAI14 RALBP1 RALGAPA1 RALGDS RALYL RAP1GAP RAPGEF5 RASA2 RASAL1 RASGRF1 RASGRP1 RASL10A RASL11B RB1CC1 RBBP7 RBKS RBL1 RBM14 RBM15B RBM34 RBM39 RBM41 RBM4B RBM6 RBM8A RBMS2 RBP4 RCAN2 RCHY1 RCN1 RCN3 RDH11 RECQL RECQL4 RELB RETREG3 RETSAT REXO2 RFC2 RFNG RFWD3 RFXANK RGL2 RHEB RHOA RIBC2 RIMS3 RIOK2 RIOK3 RIPK1 RLN2 RMC1 RNASEH1 RNASEH2A RNASEL RNF10 RNF170 RNF19A RNF40 RNFT2 ROGDI RP2 RPA1 RPA2 RPA3 RPAP2 RPAP3 RPIA RPL26L1 RPL36 RPL39L RPP30 RPP38 RPS12 RPS15A RPS27A RPS3A RPS6KA1 RPS6KA4 RPS6KA6 RPS6KC1 RPS7 RPUSD2 RRAGD RRAS RRM1 RRP15 RRP1B RRP8 RRS1 RSBN1 RSRP1 RTRAF RUBCN RUNX3 RUVBL1 RWDD1 RXRG RXYLT1 RYR3 S100A2 S100A5 S100A9 SAC3D1 SACM1L SAE1 SALL2 SAMHD1 SAP130 SAT1 SATB1 SBSPON SC5D SCAF8 SCAMP5 SCARF1 SCD SCG2 SCMH1 SCO2 SDHB SDS SEC11A SEC23IP SEC24B SEC61A1 SEC62 SEH1L SELENOT SEMA3B SEMA4C SEMA4D SEMA6B SEMA6C SENP7 SEPHS1 SERINC3 SERP1 SERPINA5 SERPINB13 SERPINB4 SERPINB6 SERPINE1 SET SETD1B SETD6 SF3B3 SFN SFSWAP SGCA SGCB SGK2 SGSM2 SH3BGRL3 SH3BP5 SH3GL2 SH3GLB1 SH3PXD2A SH3TC2 SHANK2 SHARPIN SHCBP1 SHFL SHISAL1 SHOC2 SIL1 SIRT2 SKA1 SKIC8 SKP1 SLBP SLC12A6 SLC12A9 SLC14A2 SLC15A1 SLC16A6 SLC19A2 SLC1A1 SLC1A2 SLC1A4 SLC23A2 SLC25A13 SLC25A14 SLC25A15 SLC25A22 SLC25A23 SLC25A28 SLC25A32 SLC25A37 SLC25A38 SLC25A4 SLC25A44 SLC26A4 SLC27A2 SLC27A3 SLC27A5 SLC27A6 SLC28A3 SLC29A1 SLC2A11 SLC31A2 SLC33A1 SLC35A3 SLC35B1 SLC35D1 SLC36A1 SLC37A4 SLC3A2 SLC43A3 SLC44A4 SLC46A3 SLC49A3 SLC4A1AP SLC4A2 SLC4A3 SLC4A4 SLC6A12 SLC6A16 SLC6A9 SLC7A11 SLC7A4 SLC7A7 SLC8A1 SLC8B1 SLC9A5 SLC9A7 SLCO3A1 SLIRP SMAD6 SMARCA4 SMARCC1 SMARCD1 SMARCE1 SMC4 SMG1 SMG8 SMNDC1 SMO SMPD1 SMTN SNAI2 SNAP25 SNAPC1 SNAPC4 SNCA SNCAIP SNED1 SNF8 SNRK SNRNP200 SNRNP40 SNRPD1 SNRPD3 SNRPE SNRPF SNTA1 SNUPN SNX11 SNX17 SNX27 SNX4 SNX6 SOBP SOCS2 SOD1 SOD2 SORBS1 SORBS3 SORD SORT1 SOS1 SOX13 SOX18 SOX4 SOX5 SP3 SPAG4 SPAG5 SPAG7 SPAG9 SPAST SPATA20 SPC25 SPCS1 SPCS3 SPDL1 SPG7 SPINT1 SPINT2 SPON1 SPP1 SPSB3 SPTAN1 SQOR SQSTM1 SREK1IP1 SRI SRM SRPK3 SRPRB SRPX SRPX2 SRSF4 SRSF5 SRSF7 SSBP1 SSBP2 SSNA1 SSPN SSX7 ST14 ST3GAL5 ST6GALNAC2 STAP2 STAT1 STAT2 STAU1 STEAP1 STEEP1 STIMATE STIP1 STK10 STK16 STK24 STMN1 STUM STX12 STX1A STX7 STXBP1 STXBP6 SUB1 SUOX SUPT20H SUPT4H1 SUPT7L SUV39H1 SVEP1 SVIL SWAP70 SYBU SYK SYN1 SYNCRIP SYNE2 SYNGR1 SYNGR3 SYT17 SZT2 TACC3 TAF1C TAF9B TAP1 TARBP1 TASOR2 TATDN2 TAX1BP1 TAX1BP3 TBC1D2B TBC1D31 TBC1D4 TBC1D8B TBC1D9 TBC1D9B TBCD TBCE TBL2 TBX2 TBX6 TBXA2R TCEA2 TCERG1 TCF21 TCF7L2 TCFL5 TCIM TCIRG1 TCN1 TCN2 TCP11L1 TDP1 TDRKH TENM4 TERF1 TERT TET3 TEX10 TEX14 TEX2 TF TFAM TFAP2A TFEC TFF3 TFG TFPI TGFB3 TGFBR2 TGIF1 THAP10 THEMIS2 THTPA THUMPD2 THY1 TIAL1 TIAM1 TICAM1 TIMM13 TIMM50 TIMP3 TIPIN TJAP1 TJP1 TKFC TLE3 TLK1 TLL2 TLN2 TLR1 TLR2 TLR4 TLR6 TLR7 TM9SF2 TMC5 TMCO1 TMED10 TMED5 TMED9 TMEM120B TMEM123 TMEM140 TMEM183A TMEM208 TMEM242 TMEM259 TMEM35A TMEM39A TMEM50A TMEM51 TMEM53 TMEM59 TMEM8B TMPRSS4 TMX1 TMX2 TNC TNFAIP3 TNFRSF10B TNFRSF25 TNFRSF4 TNFSF15 TNK2 TNRC6B TOMM34 TOP2B TOP6BL TP53 TP53AIP1 TP73 TPCN1 TPD52 TPO TPSB2 TPT1 TPX2 TRADD TRAF3IP3 TRAK2 TRAM2 TRANK1 TRAPPC10 TRAPPC6A TRHDE TRIAP1 TRIB1 TRIM23 TRIM24 TRIM28 TRIM38 TRIM45 TRIM46 TRIM5 TRIM66 TRIP10 TRMT61A TRMU TRNAU1AP TSC22D3 TSG101 TSKS TSKU TSNAXIP1 TSPAN3 TSPAN31 TSPAN8 TSPOAP1 TSPYL1 TTC19 TTC22 TTC27 TTC28 TTC38 TTLL1 TTLL3 TTLL7 TUBA8 TUBB TUBB2B TUFT1 TVP23B TWF2 TXNDC15 TXNIP TXNL4A TXNRD1 TXNRD3 U2SURP UAP1 UBA5 UBA7 UBAC1 UBE2A UBE2C UBE2D4 UBE2E1 UBE2Q1 UBE2S UBE2V2 UBE2Z UBP1 UBQLN2 UBR2 UBR4 UBR7 UBXN1 UBXN7 UCHL1 UCHL5 UEVLD UGDH UNC119B UNC45A UNC5B UPB1 UPF1 UPF3A UQCR11 UQCRH USP1 USP12 USP25 USP27X USP34 USP39 USP47 USP6NL USP7 UTP11 UTP3 UTP6 UVRAG VAMP3 VAMP8 VAPA VAV3 VCP VDAC2 VEGFB VGLL4 VNN1 VPS13B VPS72 VPS8 VPS9D1 VSTM4 VWA1 WAPL WASHC4 WDR12 WDR26 WDR46 WDR7 WDR74 WDR82 WDTC1 WFDC1 WFS1 WHRN WIF1 WIPF2 WIPI2 WNT6 WNT7A WSB1 WSB2 XCL1 XPC XPNPEP3 XPO1 XPO7 XRCC1 YARS1 YIPF1 YJU2 YJU2B YME1L1 YPEL5 YTHDC2 YTHDF2 ZBP1 ZBTB22 ZBTB3 ZBTB35 ZBTB44 ZBTB6 ZBTB7A ZBTB7B ZC3H12A ZC3H7A ZDHHC17 ZER1 ZFHX2 ZFP69B ZFR2 ZFYVE26 ZHX2 ZKSCAN3 ZKSCAN7 ZMIZ1 ZNF132 ZNF154 ZNF175 ZNF180 ZNF184 ZNF200 ZNF202 ZNF222 ZNF235 ZNF250 ZNF274 ZNF277 ZNF280B ZNF280D ZNF282 ZNF318 ZNF329 ZNF337 ZNF34 ZNF343 ZNF394 ZNF430 ZNF442 ZNF500 ZNF506 ZNF551 ZNF586 ZNF589 ZNF593 ZNF606 ZNF614 ZNF623 ZNF668 ZNF669 ZNF696 ZNF711 ZNF74 ZNF75D ZNF764 ZNF79 ZNF84 ZNF862 ZNHIT3 ZNHIT6 ZPR1 ZRSR2 ZSCAN9
